Paper: PMC5859688
Gene lists read by software from the paper's tables and supplementary files (Rummagene). Names were converted to human gene symbols, whatever the organism studied; row order is not kept.

Column: 109_2018_1621_MOESM1_ESM.docx-0-Name
Caption: RNA extraction, RT-qPCR, western blotting, and transwell assay were performed as described previously [**1**]  (DOCX 2535 kb)
Genes (10): IL11 GAPDH ZEB1 TWIST1 TGFB1 EPCAM VIM KRT18 CCN2 ZEB2
